Paper: PMC8365265 (part 1 of 2)
Gene lists read by software from the paper's tables and supplementary files (Rummagene). Names were converted to human gene symbols, whatever the organism studied; row order is not kept.

Column: EMBJ-40-e102509-s007.xlsx-Details-Unnamed_3
Caption: Dataset EV1  Click here for additional data file
Genes (1826): AAAS AASDHPPT AATF ABCA2 ABCB6 ABCB9 ABCC1 ABCC10 ABCC2 ABCC4 ABCD3 ABCE1 ABCF2 ABHD17C ABHD2 ABHD3 ABRAXAS1 ABRAXAS2 ACBD3 ACD ACLY ACSL3 ACSL4 ACTL6A ACTMAP ACTR1A ACTR2 ACTR3 ACVR2A ACY1 ADAM15 ADAM17 ADAM9 ADCY9 ADGRA3 ADGRE2 ADGRG1 ADH1B ADNP2 ADORA2B ADRA2A ADRM1 ADSL AEBP2 AFG2B AGPAT2 AGPAT5 AHCY AHNAK AHR AIFM1 AIMP1 AKAP12 AKIP1 AKR1B1 AKR7A2 ALAS1 ALCAM ALDH16A1 ALDH1A3 ALDH3B1 ALDOA ALG1 ALG8 ALMS1 ALOXE3 AMBRA1 AMOTL2 ANAPC1 ANAPC2 ANAPC5 ANAPC7 ANGEL1 ANKFY1 ANKIB1 ANKRD10 ANKRD13A ANO1 ANO10 ANO6 ANTXR1 ANXA1 ANXA2 ANXA3 ANXA5 ANXA7 ANXA8 AP1S1 AP2A2 AP2S1 AP3B1 AP3S1 AP5Z1 APEH APEX2 APLP2 APMAP APRT ARCN1 AREG ARHGAP26 ARID2 ARID5B ARIH1 ARIH2 ARL14EP ARL6IP1 ARL8B ARMC6 ARMC9 ARMCX1 ARPC5L ARRDC4 ASCC3 ASF1B ASL ASNS ASPM ASXL1 ASXL2 ATAD2 ATF6 ATG101 ATG12 ATIC ATL2 ATL3 ATP11A ATP13A1 ATP13A2 ATP13A3 ATP1A1 ATP1B3 ATP2A2 ATP2C1 ATP5F1A ATP5F1B ATP5F1C ATP5PB ATP6AP1 ATP6AP2 ATP6V0A1 ATP6V0D1 ATP6V1A ATP6V1H ATR ATRN AUP1 AURKB AXL AZIN1 B3GNT2 BABAM1 BABAM2 BAG2 BAMBI BANF1 BBS10 BBS2 BBS4 BBS7 BCAP31 BCAT2 BCL9L BDNF BECN1 BFAR BHLHE40 BIRC2 BIRC5 BIRC6 BMPR1A BRAP BRAT1 BRCA2 BRCC3 BRMS1 BSG BTBD1 BTBD10 BTBD2 BTG3 BTN2A2 BUB1B BUB3 C18orf32 C3orf38 C5orf15 C6orf89 CACYBP CAD CADPS CALCOCO2 CAND1 CANX CAPN1 CAPN15 CAPN5 CAPN7 CAPZA1 CAPZA2 CARD10 CASP2 CAV1 CAVIN1 CAVIN3 CBX1 CBX3 CCAR2 CCDC138 CCDC14 CCDC18 CCDC186 CCDC22 CCDC50 CCDC60 CCDC71 CCND1 CCNDBP1 CCNF CCNG1 CCNI CCT2 CCT3 CCT4 CCT5 CCT6A CCT7 CCT8 CCZ1 CD276 CD320 CD36 CD44 CD46 CD47 CD81 CD9 CDA CDC123 CDC20 CDC23 CDC42 CDC42BPB CDC42BPG CDC42SE1 CDC42SE2 CDC45 CDC50A CDC7 CDCA4 CDK1 CDK2 CDK4 CDK5RAP1 CDK5RAP3 CDK7 CDKN1A CDT1 CEBPG CEP350 CERK CERS6 CFAP157 CFAP36 CFAP65 CFD CFL1 CHIC2 CHMP1A CHPF CHRNA5 CIBAR1 CKB CLDN3 CLDN4 CLDN7 CLDND1 CLIC1 CLIC4 CLINT1 CLK3 CLP1 CLPTM1 CLTC CMIP CNNM3 CNOT10 CNOT11 CNOT8 CNTROB COG8 COL3A1 COL6A2 COMMD1 COMMD4 COPA COPS2 COPS3 COPS5 COPS6 COPS7A COPS7B COPZ1 CORO1B CORO1C CPEB4 CPNE1 CPNE7 CPOX CPPED1 CPSF1 CPSF3 CPSF6 CPT1A CREB3 CREB3L4 CRIM1 CRLS1 CRYZL1 CSE1L CSNK2A1 CSNK2B CTC1 CTNNB1 CTNND1 CTU2 CTXN1 CUEDC1 CUEDC2 CUL3 CUL5 CUL7 CUL9 CYB561 CYB5B CYB5D1 CYC1 CYCS CYFIP1 CYP51A1 CYRIB DAD1 DAG1 DAGLA DAZAP1 DAZAP2 DCAF13 DCAF5 DCAF7 DCAF8 DCAKD DCBLD2 DCPS DCUN1D1 DCXR DDB1 DDB2 DDI2 DDIT4 DDOST DDR1 DDX43 DDX47 DDX5 DDX6 DEF8 DERL2 DESI1 DFFB DGKA DHCR24 DHCR7 DHFR DHPS DHRS2 DHRS3 DHRS9 DHX15 DHX32 DHX37 DHX9 DIABLO DIAPH3 DKC1 DMWD DNA2 DNAAF5 DNAH8 DNAI4 DNAJA1 DNAJA2 DNAJB1 DNAJB12 DNAJB14 DNAJB2 DNAJB6 DNAJC11 DNAJC13 DNAJC27 DNAJC5 DNAJC7 DNMT3B DPAGT1 DPH1 DPH7 DPM1 DPP3 DPP7 DRG1 DSE DSG2 DSN1 DSTN DTL DTNA DUS2 DUS3L DUSP14 DUSP4 DUSP5 DUSP6 DVL2 DYNC1H1 DYNC2I2 DZIP3 E2F6 EAPP ECE1 EEF1G EEF2 EFCAB6 EFHB EFHC2 EFR3A EGLN3 EHD2 EHMT1 EIF2A EIF2B4 EIF2S1 EIF2S3 EIF3A EIF3E EIF3F EIF3H EIF3I EIF3K EIF3L EIF3M EIF4A1 EIF4A2 EIF5B ELAC2 ELAVL1 ELF3 ELK3 ELL2 ELOC ELP2 ELP3 ELP6 EMC1 EMC10 EMC7 EMC8 EML3 EMSY ENAM ENC1 ENDOD1 ENDOG ENDOV ENO1 EPB41L2 EPCAM EPHA1 EPHA2 EPN2 EPN3 ERBB2 ERCC2 ERCC6 EREG ERG28 ERGIC3 ERI1 ERMP1 ESD ESPL1 ESRP1 ESRP2 ESYT1 ETNK1 ETS2 EVPL EXOSC10 EXOSC3 EXOSC4 EXOSC5 EXT2 EZR F11R F2R F2RL1 F3 FABP5 FAF2 FAM111A FAM171B FANCA FANCG FANCI FARSA FASN FAT1 FBL FBXL3 FBXL4 FBXL5 FBXL6 FBXO2 FBXO3 FBXO34 FBXO45 FBXO46 FBXO6 FBXW5 FDFT1 FDPS FES FEZF2 FHL3 FLII FLVCR1 FMR1 FN3KRP FNTB FOCAD FOXN3 FOXRED2 FPGS FRAS1 FRMD8 FSCN1 FTSJ3 FUBP3 FYCO1 FZD1 FZD6 FZD7 G3BP1 GABARAP GABPB1 GABRA5 GABRD GADD45A GALE GANAB GAPDH GAPVD1 GART GBE1 GBF1 GCFC2 GDA GDF15 GDI1 GDPD1 GEMIN4 GET3 GFUS GGA3 GGCX GID8 GJA3 GJB2 GLA GLG1 GLUL GLYR1 GMDS GMPPA GMPS GNA11 GNAI1 GNAI3 GNAS GNB1 GNB2 GNL3L GNPAT GOLGA7 GPAA1 GPAT2 GPD2 GPI GPN1 GPN3 GPR155 GPRC5A GPS1 GRAMD1C GRHPR GRIN2D GRSF1 GSN GSS GSTO1 GSTO2 GSTP1 GTF2H3 GTF3C1 GTF3C3 GTF3C4 GTF3C5 H1-0 H2AC21 H2AX H2AZ1 H2BC5 H3-3A H3C1 HAS3 HAUS3 HAUS5 HAUS6 HAX1 HBP1 HDAC1 HDAC3 HEATR1 HECTD1 HERC4 HERC6 HGS HIF1A HIP1 HIPK3 HJURP HLA-A HLA-B HLA-C HLA-E HLTF HMCES HMGA1 HMGB2 HMOX1 HMOX2 HNRNPA0 HNRNPA1 HNRNPA2B1 HNRNPA3 HNRNPDL HNRNPF HNRNPH1 HPRT1 HPS6 HSD17B11 HSD17B12 HSD17B7 HSD3B7 HSDL1 HSP90AB1 HSP90B1 HSPA4 HSPA5 HSPA8 HSPB1 HSPBP1 HSPH1 HTATIP2 HTRA1 HTRA2 HUWE1 ID1 IDH1 IDNK IER2 IER3 IER3IP1 IER5 IER5L IFNGR1 IFT56 IGF2BP2 IGF2BP3 IGF2R IKBKG ILF2 ILK ILRUN IMP3 IMP4 IMPDH2 INPP5B INPP5D INSIG2 INTS1 INTS10 INTS2 INTS7 INTS8 IP6K2 IPO4 IPO5 IPO8 IRAG1 IREB2 IRF7 ISG15 ISYNA1 ITCH ITGA2 ITGA3 ITGA6 ITGAV ITGB1 ITM2B ITM2C ITPRID2 ITPRIPL1 JAG1 JAG2 JAK1 JKAMP JMJD4 JOSD1 JTB JUP KBTBD4 KBTBD6 KCNK1 KCNQ1 KCTD10 KCTD5 KCTD9 KDM1A KDM4A KDM4B KDM5B KEAP1 KHNYN KHSRP KIAA0753 KIAA1586 KIAA2013 KIDINS220 KIF26A KIF4A KITLG KLF10 KLHDC8B KLHL11 KLHL17 KLHL21 KLHL23 KLHL26 KLHL27 KLHL7 KLHL8 KMT5A KNTC1 KPNA2 KPNA5 KPNA6 KPNB1 KRT18 KRT19 KRT8 LAGE3 LAMA5 LAMB1 LAMB2 LAMB3 LAMTOR1 LANCL1 LAP3 LAPTM4A LAPTM4B LARS1 LAS1L LATS1 LBR LCLAT1 LCMT2 LDHB LDLR LGALS1 LGALS3BP LGALS8 LGMN LIN7B LLGL2 LMAN1 LMNB1 LMNB2 LONRF1 LRBA LRIF1 LRRC14 LRRC42 LRRC58 LRRC8E LRRK2 LRSAM1 LSR LSS LTA4H LYPLA2 LZTR1 LZTS2 M1AP MACROH2A1 MAD2L1 MAEA MAGEA2 MAGEA3 MAGEB2 MAGED1 MAGED2 MAGED4B MAGEF1 MAN2B2 MAOB MAP3K14 MAP3K7 MAP4K2 MAPK13 MARCHF6 MARCHF7 MAT2A MAU2 MBLAC2 MBNL1 MBOAT7 MCM3 MCM4 MCM6 MCM7 MCOLN3 MDH1 MDH2 MDM2 MDN1 ME1 MEAK7 MED16 MED17 MED23 MED24 MED6 MELK MET METAP2 METTL5 MEX3D MFN2 MFSD2B MGST3 MIB1 MICU2 MIDN MIF MKRN1 MOAP1 MOCS3 MORC3 MPZL1 MRFAP1 MRPL2 MRPL4 MSH2 MSH6 MSMO1 MSN MST1R MSTO1 MT2A MTAP MTBP MTHFD2 MTMR6 MTMR8 MTNAP1 MTO1 MTOR MTREX MTX1 MUC6 MUTYH MVD MXD3 MYBPC2 MYC MYEOV MYF5 MYH9 MYO19 MYO1B MYO1C MYOF MYRF MYSM1 N4BP2L2 NAA15 NAA20 NAA25 NACC1 NACC2 NAGLU NAPEPLD NAPRT NARF NAT10 NAT9 NBR1 NCAPD2 NCAPG2 NCDN NCKAP1 NCLN NCOA4 NDC1 NDFIP1 NDFIP2 NDST4 NDUFA8 NDUFB10 NDUFB8 NDUFS5 NECTIN2 NEDD8 NELFB NEMP1 NET1 NEU3 NFASC NFE2L1 NFE2L2 NFKB2 NFYC NGLY1 NIBAN2 NIP7 NISCH NLE1 NMRAL1 NOC2L NONO NOP14 NOP56 NOS3 NPAT NPC1 NPDC1 NPLOC4 NPRL3 NPTN NQO1 NQO2 NR1D1 NRAS NRF1 NSFL1C NSMCE1 NSUN2 NSUN5 NT5C2 NT5DC2 NT5E NTMT1 NTSR1 NUAK1 NUCLEOLIN NUDT16L1 NUDT21 NUDT22 NUDT5 NUF2 NUFIP2 NUMA1 NUP107 NUP155 NUP160 NUP188 NUP205 NUP210 NUP35 NUP37 NUP62 NUP85 NUP88 NUP93 NUS1 NUTF2 NUTM1 OCLN ODC1 OFD1 OGA OGFOD1 OGT OLA1 ONECUT2 OPLAH ORMDL2 OSER1 OSMR OSTC OSTM1 OTUB1 OTUD7B OTX1 P3H4 P4HA2 P4HB PABPC1 PACSIN3 PAF1 PAICS PAM PAQR3 PARD6B PARPBP PCBP1 PCID2 PCLAF PCM1 PCNA PCNX3 PCSK9 PCYT1A PDCD6IP PDP1 PDP2 PDS5A PDXDC1 PEDS1 PEG10 PELO PELP1 PER2 PEX3 PFAS PFDN2 PFKL PFKP PFN1 PGAM5 PGK1 PGM3 PGP PGRMC1 PHB2 PHGDH PHLDA1 PHLDA2 PI4K2A PI4K2B PIAS3 PIAS4 PIBF1 PICALM PIEZO1 PIGG PIGU PIK3C2A PIK3C2B PIK3R4 PIM3 PINK1 PKMYT1 PLAA PLBD2 PLCXD1 PLD3 PLEK2 PLEKHG4 PLEKHH3 PLK2 PLPP2 PLPP3 PLRG1 PLSCR3 PLXNB2 PMAIP1 PMPCA PNISR PNMA1 PNP PNPLA2 PNRC2 PODXL POFUT4 POLD1 POLD2 POLI POLR1A POLR1B POLR2A POLR2B POLR2C POLR2E POLR2G POLR3B POMP POP7 POR PPAT PPDPF PPIA PPID PPL PPM1G PPP1CA PPP1CB PPP2CA PPP2CB PPP2R1A PPP4C PPP4R2 PPP6C PPP6R1 PPT1 PRAME PRDX1 PREB PRIM2 PRKAA1 PRKAR1A PRKDC PRMT2 PRMT5 PRPF8 PRPS1 PRPSAP1 PRSS3 PSAT1 PSEN1 PSMA1 PSMA2 PSMA3 PSMA4 PSMA5 PSMA6 PSMA7 PSMB1 PSMB2 PSMB3 PSMB4 PSMB5 PSMB6 PSMB7 PSMC1 PSMC2 PSMC3 PSMC4 PSMC5 PSMC6 PSMD1 PSMD13 PSMD14 PSMD2 PSMD3 PSMD4 PSMD5 PSMD6 PSMD8 PSME3 PSMF1 PSMG3 PTBP1 PTDSS1 PTGES2 PTK7 PTOV1 PTPA PTPN23 PTPN4 PTPRG PTRH2 PTS PTTG1IP PYCR1 PYCR2 PYGL QTRT1 RAB11A RAB11FIP5 RAB14 RAB1A RAB2A RAB34 RAB35 RAB5C RAB8A RABGEF1 RABGGTB RAC3 RACGAP1 RACK1 RAD18 RAD21 RAD23A RAD23B RAD51C RAE1 RAG1 RAN RANBP1 RANBP2 RARS1 RASSF8 RBCK1 RBM4 RBMX RBP1 RCBTB1 RCC1 RCC2 RCCD1 RDH10 RDH11 RDX RECQL4 REEP6 RER1 RETNLB RETSAT REV3L RFC3 RFC4 RFC5 RFWD3 RGL3 RHBDD1 RHBDF2 RHEB RHOA RHOB RHOBTB3 RIC1 RIMKLA RIN1 RINT1 RIOK3 RIT2 RLIM RMP64 RNASEH2A RNASEK RNF111 RNF114 RNF122 RNF125 RNF139 RNF145 RNF149 RNF167 RNF168 RNF185 RNF187 RNF208 RNF216 RNF26 RNF31 RNF34 RNF44 RNF5 RNF8 RNGTT RNH1 RNMT RNPEP RP2 RPA1 RPA3 RPE RPL11 RPL13A RPL15 RPL18 RPL19 RPL23 RPL24 RPL28 RPL3 RPL30 RPL35A RPL37A RPL38 RPL4 RPL5 RPL6 RPL7 RPL7A RPL8 RPL9 RPLP0 RPLP2 RPN1 RPN2 RPS10 RPS11 RPS14 RPS15A RPS16 RPS18 RPS2 RPS20 RPS21 RPS23 RPS24 RPS25 RPS27 RPS27A RPS27L RPS3 RPS3A RPS4X RPS4Y2 RPS7 RPS9 RPSA RPTOR RRM1 RRM2 RSF1 RSPH3 RSU1 RTL10 RTL8A RTL8C RTN3 RUVBL2 S100A13 S100A14 S100A4 S100A6 SACK1A SACK1D SACK1H SAE1 SAP18 SARAF SAT1 SBK1 SC5D SCAF1 SCAF11 SCAF8 SCAMP1 SCAMP4 SCD SCD5 SCFD1 SCN5A SDC1 SDC4 SEC11A SEC11C SEC22B SEC22C SEC23A SEC23B SEC23IP SEC24C SEC61A1 SECISBP2L SELE SELENOF SEMA4B SEPTIN10 SEPTIN14 SEPTIN7 SERINC1 SERPINE2 SETX SF3B1 SF3B3 SF3B6 SFN SFPQ SFXN1 SGCB SGTA SGTB SH3BP5 SHCBP1 SHKBP1 SHMT2 SHPK SIDT2 SIVA1 SKIC2 SKP2 SLC10A4 SLC12A2 SLC12A4 SLC12A7 SLC12A8 SLC12A9 SLC15A1 SLC15A4 SLC16A1 SLC16A3 SLC16A7 SLC19A1 SLC1A4 SLC1A5 SLC20A1 SLC20A2 SLC23A2 SLC25A5 SLC26A11 SLC26A6 SLC27A3 SLC29A1 SLC29A2 SLC2A1 SLC30A1 SLC30A5 SLC35F2 SLC35F3 SLC35H1 SLC37A3 SLC37A4 SLC38A10 SLC38A12 SLC38A2 SLC38A5 SLC39A10 SLC39A14 SLC39A6 SLC39A7 SLC43A1 SLC43A2 SLC43A3 SLC44A1 SLC44A2 SLC45A1 SLC45A4 SLC4A11 SLC4A2 SLC51A SLC5A3 SLC5A6 SLC67A1 SLC6A17 SLC6A6 SLC6A8 SLC71A2 SLC75A1 SLC7A1 SLC7A11 SLC7A2 SLC7A5 SLC8B1 SLC9A7 SLCO4A1 SLITRK3 SMARCD2 SMARCE1 SMC4 SMCHD1 SMIM14 SMIM7 SMOX SMPD4 SMS SNAP23 SNAP29 SNAP47 SNAPC3 SNF8 SNRPD2 SNRPG SNU13 SNX10 SNX3 SNX6 SORD SP140L SP3 SPATA2L SPCS1 SPCS2 SPCS3 SPECC1 SPINT2 SPPL3 SPRTN SPRYD7 SPTAN1 SPTLC1 SQSTM1 SREBF2 SRP19 SRP54 SRP72 SRSF5 SSBP1 SSBP3 SSR3 SSR4 ST14 STAM STAM2 STAT1 STAT2 STC2 STEAP1 STEAP3 STIL STIP1 STT3A STT3B STX12 STX8 STXBP2 STXBP3 STYXL1 SUCLG1 SUMO2 SUN1 SUPT16H SURF4 SUV39H1 SYNCRIP TAF1C TAF5L TALDO1 TANK TAP2 TAPBP TARDBP TARS1 TATDN1 TBC1D10A TBC1D15 TBC1D19 TBC1D8 TBCD TBL2 TBL3 TCAF1 TCEAL9 TCF25 TCIRG1 TCP1 TCTN3 TDG TDP2 TECR TEDC1 TELO2 TENT5A TENT5C TES TFRC TGFBR1 TGFBRAP1 THADA THOC3 THOP1 TIFA TIGD7 TIMCC TIMM8B TIMP1 TK1 TKFC TKT TLE5 TM7SF2 TMBIM6 TMC6 TMCO1 TMED10 TMED4 TMED9 TMEM106B TMEM109 TMEM11 TMEM131 TMEM147 TMEM165 TMEM167A TMEM170A TMEM184B TMEM205 TMEM209 TMEM222 TMEM230 TMEM248 TMEM259 TMEM39A TMEM41B TMEM50A TMEM51 TMEM53 TMEM59 TMEM63A TMEM63B TMEM64 TMEM67 TMEM9 TMPO TNFAIP1 TNFRSF10A TNFRSF10D TNFRSF1A TNFRSF8 TNS3 TNS4 TOB2 TOLLIP TOM1 TOM1L1 TOM1L2 TOMM40 TONSL TOPORS TOR1AIP1 TOR4A TP53 TP53BP2 TP53I11 TPD52L2 TPR TPT1 TRAF2 TRAF3 TRAF4 TRAF7 TRAFD1 TRAPPC4 TRIM28 TRIM32 TRIM37 TRIM38 TRIM4 TRIM41 TRIM47 TRIM5 TRIM65 TRMT1 TRMT112 TRMT61A TRNAU1AP TSEN34 TSEN54 TSLIG3C TSNAX TSPAN3 TSPAN5 TSPAN6 TTC27 TTC38 TTC8 TTF2 TTK TTLL12 TTN TTYH3 TUBA1C TUBB TUBB2A TUBB3 TUBB4B TUBB6 TUBD1 TUBGCP2 TUBGCP3 TWSG1 TXNDC17 TXNL1 TXNRD3 TYMS UAP1 UBA1 UBA3 UBA6 UBAC1 UBAC2 UBAP1 UBAP2 UBE2G2 UBE2L3 UBE2M UBE2N UBE2S UBE2T UBE2Z UBE3A UBE3C UBFD1 UBL7 UBLCP1 UBQLN1 UBQLN4 UBR1 UBR3 UBR5 UBXN1 UBXN7 UCHL5 UCK2 UCKL1 UFD1 UHMK1 UHRF1 UIMC1 UNC13B UNC13C UNC93B1 UQCRC2 URB1 URB2 UROD USP11 USP13 USP14 USP19 USP22 USP24 USP3 USP34 USP36 USP48 USP7 UTP18 UTP23 UTP4 UTP6 UXT VAMP8 VANGL1 VAPA VARS1 VAT1 VCP VCPIP1 VDAC1 VDAC3 VEGFD VPS13B VPS13D VPS16 VPS18 VPS26C VPS28 VPS35 VPS36 VPS37A VPS45 VSIR WASF3 WASHC4 WASHC5 WDR1 WDR18 WDR33 WDR43 WDR54 WDR6 WDR74 WDR75 WDR76 WDR81 WDR82 WEE2 WFS1 WIZ WRAP53 WRAP73 WRNIP1 WWP1 XAB2 XDH XIAP XPO1 XPO5 XPO6 XPO7 XPR1 XRCC4 XRCC5 XRCC6 XYLB YARS1 YBX1 YIF1B YIPF3 YIPF4 YTHDF2 YWHAB YWHAE YWHAQ YWHAZ ZBTB11 ZBTB35 ZC3H14 ZC3H18 ZDBF2 ZDHHC20 ZDHHC6 ZER1 ZFAND5 ZFTRAF1 ZFYVE16 ZFYVE28 ZMIZ1 ZMPSTE24 ZNF267 ZNF280C ZNF281 ZNF451 ZNF610 ZNF85 ZNG1A ZSWIM1 ZSWIM8 ZUP1

Column: EMBJ-40-e102509-s007.xlsx-Details-Unnamed_4
Caption: Dataset EV1  Click here for additional data file
Genes (1603): AAAS AASDHPPT AATF ABCA2 ABCB6 ABCB9 ABCC1 ABCC10 ABCC2 ABCC4 ABCD3 ABCE1 ABCF2 ABHD17C ABHD2 ABHD3 ABRAXAS2 ACBD3 ACD ACLY ACSL3 ACSL4 ACTL6A ACTMAP ACTR1A ACY1 ADAM15 ADAM17 ADAM9 ADCY9 ADGRA3 ADGRE2 ADGRG1 ADH1B ADNP2 ADORA2B ADRA2A ADRM1 ADSL AEBP2 AFG2B AGPAT2 AGPAT5 AHCY AHNAK AIFM1 AIMP1 AKAP12 AKIP1 AKR1B1 AKR7A2 ALAS1 ALCAM ALDH16A1 ALDH1A3 ALDH3B1 ALDOA ALG1 ALG8 ALMS1 ALOXE3 AMBRA1 AMOTL2 ANAPC5 ANGEL1 ANKFY1 ANKIB1 ANKRD13A ANO1 ANO10 ANO6 ANTXR1 ANXA1 ANXA2 ANXA3 ANXA5 ANXA7 ANXA8 AP1S1 AP2A2 AP2S1 AP3B1 AP3S1 AP5Z1 APC2 APEH APEX2 APLP2 APMAP APRT ARCN1 AREG ARHGAP26 ARID2 ARIH1 ARIH2 ARL14EP ARL6IP1 ARL8B ARMC6 ARMC9 ARMCX1 ARPC5L ARRDC4 ASCC3 ASF1B ASL ASNS ASPM ASXL1 ASXL2 ATAD2 ATF6 ATG101 ATG12 ATIC ATL2 ATP11A ATP13A1 ATP13A2 ATP13A3 ATP1A1 ATP1B3 ATP2A2 ATP2C1 ATP5F1A ATP5F1B ATP5F1C ATP5PB ATP6AP1 ATP6AP2 ATP6V0A1 ATP6V0D1 ATP6V1A ATP6V1H ATR ATRN AUP1 AURKB AZIN1 B3GNT2 BABAM1 BABAM2 BAMBI BANF1 BBS10 BBS2 BBS4 BBS7 BCAT2 BDNF BFAR BHLHE40 BIRC2 BIRC6 BMPR1A BRAP BRAT1 BRCA2 BRMS1 BSG BTBD1 BTBD10 BTBD2 BTG3 BTN2A2 C18orf32 C3orf38 C5orf15 C6orf89 CAD CADPS CALCOCO2 CAND1 CANX CAPN1 CAPN15 CAPN7 CAPZA1 CAPZA2 CARD10 CAV1 CAVIN1 CAVIN3 CBX1 CBX3 CCAR2 CCDC138 CCDC14 CCDC18 CCDC186 CCDC22 CCDC50 CCDC60 CCDC71 CCND1 CCNDBP1 CCNF CCNG1 CCNI CCT2 CCT3 CCT5 CCT6A CCT7 CCT8 CCZ1 CD276 CD320 CD36 CD44 CD47 CD81 CD9 CDA CDC123 CDC42BPG CDC42SE1 CDC45 CDC50A CDC7 CDCA4 CDK1 CDK2 CDK4 CDK5RAP3 CDK7 CDT1 CEBPG CEP350 CERK CERS6 CFAP157 CFAP36 CFAP65 CFD CHIC2 CHMP1A CIBAR1 CKB CLDND1 CLIC1 CLIC4 CLINT1 CLK3 CLP1 CLPTM1 CLTC CMIP CNNM3 CNOT10 CNOT11 CNOT8 CNTROB COG8 COL6A2 COMMD1 COMMD4 COPA COPS2 COPS3 COPS5 COPS6 COPS7A COPS7B COPZ1 CPEB4 CPNE1 CPNE7 CPOX CPPED1 CPSF1 CPSF3 CPSF6 CPT1A CREB3 CREB3L4 CRIM1 CRLS1 CRYZL1 CTC1 CTNNB1 CTU2 CTXN1 CUEDC1 CUEDC2 CUL3 CUL5 CUL7 CYB561 CYB5B CYC1 CYCS CYFIP1 CYP51A1 CYRIB DAD1 DAG1 DAGLA DAZAP1 DAZAP2 DCAF13 DCAF5 DCAF7 DCAF8 DCAKD DCBLD2 DCPS DCUN1D1 DCXR DDB1 DDB2 DDI2 DDIT4 DDOST DDR1 DDX43 DDX47 DDX5 DDX6 DEF8 DERL2 DESI1 DFFB DGKA DHCR7 DHFR DHPS DHRS2 DHRS3 DHRS9 DHX15 DHX32 DHX37 DHX9 DIABLO DMWD DNA2 DNAAF5 DNAH8 DNAJA1 DNAJA2 DNAJB1 DNAJB12 DNAJB14 DNAJB2 DNAJC11 DNAJC13 DNAJC27 DNAJC5 DNAJC7 DNMT3B DPAGT1 DPH1 DPH7 DPM1 DPP3 DPP7 DRG1 DSE DSN1 DTNA DUS2 DUS3L DUSP14 DUSP4 DUSP5 DVL2 DYNC1H1 DZIP3 E2F6 EAPP ECE1 EFCAB6 EFHB EFHC2 EFR3A EGLN3 EHD2 EHMT1 EIF3A EIF3F EIF3I ELAC2 ELF3 ELK3 ELL2 ELOC ELP2 ELP3 ELP6 EMC1 EMC10 EMC7 EMC8 EML3 EMSY ENAM ENC1 ENDOD1 ENDOG ENDOV ENO1 EPB41L2 EPCAM ERBB2 ERCC2 ERCC6 ERG28 ERGIC3 ERI1 ERMP1 ESRP1 ESRP2 ESYT1 ETNK1 EVPL EXOSC10 EXOSC3 EXOSC4 EXOSC5 EXT2 EZR F11R F2RL1 F3 FABP5 FAF2 FAM111A FAM171B FANCA FANCG FANCI FARSA FBL FBXL3 FBXL4 FBXL5 FBXL6 FBXO2 FBXO3 FBXO34 FBXO45 FBXO6 FBXW5 FDFT1 FDPS FEZF2 FHL3 FLII FLVCR1 FMR1 FN3KRP FNTB FOCAD FOXN3 FOXRED2 FPGS FRAS1 FRMD8 FTSJ3 FUBP3 FYCO1 FZD1 FZD6 FZD7 G3BP1 GABARAP GABPB1 GABRA5 GABRD GADD45A GALE GANAB GAPDH GAPVD1 GART GBE1 GBF1 GCFC2 GDA GDF15 GDI1 GDPD1 GEMIN4 GET3 GFUS GGA3 GGCX GID8 GJA3 GJB2 GLA GLUL GLYR1 GMDS GMPPA GMPS GNAI1 GNB1 GNB2 GNL3L GNPAT GOLGA7 GPAA1 GPAT2 GPD2 GPN1 GPN3 GPR155 GPRC5A GPS1 GRAMD1C GRHPR GRIN2D GRSF1 GSN GSS GSTO1 GSTO2 GSTP1 GTF2H3 GTF3C1 GTF3C3 GTF3C4 GTF3C5 H1-0 H2AC21 H2AX H2AZ1 H3-3A HAS3 HAUS3 HAUS5 HAUS6 HAX1 HBP1 HDAC1 HDAC3 HEATR1 HECTD1 HERC4 HERC6 HIF1A HIP1 HIPK3 HLA-A HLA-E HLTF HMCES HMGA1 HMGB2 HMOX1 HMOX2 HPRT1 HPS6 HSD17B11 HSD17B12 HSD17B7 HSD3B7 HSDL1 HSP90AB1 HSP90B1 HSPA5 HSPA8 HSPBP1 HSPH1 HTATIP2 HTRA1 HTRA2 HUWE1 ID1 IDH1 IDNK IER2 IER3 IER3IP1 IER5 IER5L IFNGR1 IFT56 IGF2BP2 IGF2BP3 IGF2R IKBKG ILF2 ILK ILRUN IMP3 IMP4 IMPDH2 INPP5B INPP5D INSIG2 INTS1 INTS10 INTS2 INTS7 INTS8 IP6K2 IPO4 IPO5 IPO8 IRAG1 IREB2 IRF7 ISG15 ISYNA1 ITCH ITGA2 ITGA6 ITGAV ITGB1 ITM2B ITM2C ITPRID2 ITPRIPL1 JAG1 JAG2 JAK1 JKAMP JMJD4 JOSD1 JTB KBTBD4 KBTBD6 KCNK1 KCNQ1 KCTD10 KCTD5 KCTD9 KDM1A KDM4A KDM4B KDM5B KEAP1 KHNYN KHSRP KIAA0753 KIAA1586 KIAA2013 KIF26A KIF4A KITLG KLF10 KLHDC8B KLHL11 KLHL21 KLHL23 KLHL26 KLHL27 KLHL7 KLHL8 KMT5A KNTC1 KPNA2 KPNA5 KPNA6 KPNB1 KRT18 KRT19 LAGE3 LAMA5 LAMB1 LAMB2 LAMB3 LAMTOR1 LANCL1 LAP3 LAPTM4A LAPTM4B LARS1 LAS1L LATS1 LBR LCMT2 LDHB LDLR LGALS1 LGALS3BP LGALS8 LGMN LIN7B LLGL2 LMAN1 LONRF1 LRBA LRIF1 LRRC14 LRRC42 LRRC58 LRRC8E LRRK2 LRSAM1 LSS LTA4H LYPLA2 LZTR1 LZTS2 M1AP MACROH2A1 MAD2L1 MAEA MAGEA3 MAGED1 MAGED2 MAGED4 MAGEF1 MAN2B2 MAOB MAP4K2 MARCHF6 MARCHF7 MAT2A MAU2 MBLAC2 MBNL1 MBOAT7 MCM3 MCM4 MCM6 MCM7 MCOLN3 MDH1 MDH2 MDM2 MDN1 ME1 MEAK7 MED16 MED17 MED23 MED6 MELK METTL5 MEX3D MFN2 MGST3 MIB1 MICU2 MIDN MIF MKRN1 MOAP1 MOCS3 MORC3 MPZL1 MRFAP1 MRPL2 MRPL4 MSH2 MSH6 MSMO1 MSN MSTO1 MT2A MTAP MTBP MTHFD2 MTMR6 MTMR8 MTNAP1 MTREX MTX1 MUC6 MUTYH MVD MXD3 MYBPC2 MYEOV MYH9 MYO19 MYO1B MYOF MYRF MYSM1 N4BP2L2 NAA15 NAA20 NAA25 NACC2 NAGLU NAPEPLD NAPRT NARF NAT9 NBR1 NCAPG2 NCDN NCLN NCOA4 NDC1 NDFIP2 NDST4 NDUFA8 NDUFB10 NDUFB8 NECTIN2 NEDD8 NELFB NEMP1 NFASC NFE2L1 NFE2L2 NFYC NGLY1 NIP7 NISCH NLE1 NMRAL1 NOC2L NONO NOP14 NOP56 NOS3 NPAT NPC1 NPDC1 NPLOC4 NPRL3 NPTN NQO1 NQO2 NR1D1 NRF1 NSFL1C NSMCE1 NSUN2 NSUN5 NT5C2 NT5DC2 NT5E NTMT1 NTSR1 NUCLEOLIN NUDT16L1 NUDT21 NUDT22 NUDT5 NUP107 NUP155 NUP160 NUP188 NUP205 NUP210 NUP35 NUP37 NUP62 NUP85 NUP88 NUP93 NUS1 NUTF2 NUTM1 OFD1 OGA OGFOD1 OGT OLA1 ONECUT2 OPLAH ORMDL2 OSER1 OSMR OSTC OSTM1 OTUB1 OTX1 P3H4 P4HB PACSIN3 PAF1 PAICS PALS2 PAM PAQR3 PARD6B PARPBP PCID2 PCLAF PCM1 PCNA PCNX3 PCSK9 PCYT1A PDP1 PDP2 PDS5A PDXDC1 PEDS1 PEG10 PELO PELP1 PEX3 PFAS PFDN2 PFKL PFKP PGAM5 PGK1 PGM3 PGP PGRMC1 PHGDH PHLDA1 PHLDA2 PI4K2A PI4K2B PIAS3 PIAS4 PIBF1 PICALM PIEZO1 PIGG PIGU PIK3C2A PIK3C2B PIK3R4 PINK1 PLAA PLCXD1 PLD3 PLEK2 PLEKHG4 PLEKHH3 PLK2 PLPP2 PLPP3 PLRG1 PLSCR3 PLXNB2 PMAIP1 PMPCA PNMA1 PNPLA2 PNRC2 PODXL POFUT4 POLD1 POLD2 POLI POLR1A POLR1B POLR2A POLR2B POLR2C POLR2E POLR2G POLR3B POMP POP7 POR PPAT PPDPF PPIA PPID PPL PPM1G PPP1CA PPP1CB PPP2CA PPP2CB PPP2R1A PPP4C PPP4R2 PPP6C PPP6R1 PPT1 PRAME PRDX1 PREB PRMT2 PRMT5 PRPF8 PRPS1 PRPSAP1 PSAT1 PSEN1 PSMA1 PSMA2 PSMA3 PSMA4 PSMA5 PSMA6 PSMA7 PSMB1 PSMB2 PSMB3 PSMB4 PSMB5 PSMB6 PSMB7 PSMC1 PSMC2 PSMC3 PSMC4 PSMC5 PSMC6 PSMD1 PSMD13 PSMD14 PSMD2 PSMD3 PSMD4 PSMD5 PSMD6 PSMD8 PSME3 PSMF1 PSMG3 PTDSS1 PTGES2 PTK7 PTOV1 PTPA PTPN23 PTPN4 PTPRG PTRH2 PTS PTTG1IP PYCR1 PYCR2 PYGL QTRT1 RAB34 RAB8A RABGEF1 RABGGTB RACGAP1 RACK1 RAD18 RAD21 RAD23A RAD23B RAD51C RAE1 RAG1 RAN RARS1 RASSF8 RBCK1 RBM4 RBMX RBP1 RCBTB1 RCC1 RCC2 RCCD1 RDH10 RDH11 RDX RECQL4 REEP6 RER1 RETNLB RETSAT REV3L RFC3 RFC4 RFC5 RFWD3 RGL3 RHBDD1 RHBDF2 RHEB RHOBTB3 RIC1 RIMKLA RINT1 RIOK3 RIT2 RLIM RMP64 RNF111 RNF114 RNF122 RNF125 RNF139 RNF145 RNF149 RNF167 RNF168 RNF185 RNF208 RNF216 RNF26 RNF31 RNF34 RNF44 RNF5 RNF8 RNGTT RNH1 RNMT RNPEP RP2 RPA1 RPA3 RPE RPL11 RPL13A RPL15 RPL18 RPL19 RPL23 RPL24 RPL28 RPL3 RPL30 RPL35A RPL37A RPL38 RPL4 RPL5 RPL6 RPL7 RPL7A RPL8 RPL9 RPLP0 RPLP2 RPN1 RPN2 RPS10 RPS11 RPS14 RPS15A RPS16 RPS18 RPS2 RPS20 RPS21 RPS23 RPS24 RPS25 RPS27 RPS27A RPS27L RPS3 RPS4X RPS4Y2 RPS7 RPS9 RPSA RPTOR RRM1 RRM2 RSF1 RSPH3 RSU1 RTL10 RTL8A RTL8C RTN3 RUVBL2 S100A13 S100A14 S100A4 S100A6 SACK1A SACK1D SACK1H SAE1 SAP18 SARAF SAT1 SBK1 SC5D SCAF11 SCAF8 SCAMP1 SCAMP4 SCD SCD5 SCFD1 SCN5A SDC1 SDC4 SEC11A SEC11C SEC22B SEC22C SEC23A SEC23B SEC23IP SEC61A1 SECISBP2L SELE SELENOF SEMA4B SEPTIN10 SEPTIN14 SEPTIN7 SERINC1 SERPINE2 SF3B1 SF3B3 SF3B6 SFXN1 SGCB SGTA SGTB SH3BP5 SHKBP1 SHMT2 SHPK SIDT2 SKIC2 SKP2 SLC10A4 SLC12A2 SLC12A4 SLC12A7 SLC12A8 SLC12A9 SLC15A1 SLC16A3 SLC16A7 SLC19A1 SLC1A4 SLC1A5 SLC20A1 SLC20A2 SLC23A2 SLC25A5 SLC26A11 SLC26A6 SLC27A3 SLC29A1 SLC29A2 SLC2A1 SLC30A1 SLC30A5 SLC35F2 SLC35F3 SLC35H1 SLC37A3 SLC37A4 SLC38A10 SLC38A12 SLC38A2 SLC38A5 SLC39A10 SLC39A14 SLC39A6 SLC39A7 SLC43A1 SLC43A2 SLC43A3 SLC44A1 SLC44A2 SLC45A1 SLC45A4 SLC4A11 SLC4A2 SLC51A SLC5A3 SLC5A6 SLC67A1 SLC6A17 SLC6A6 SLC6A8 SLC71A2 SLC75A1 SLC7A1 SLC7A11 SLC7A2 SLC7A5 SLC8B1 SLC9A7 SLCO4A1 SLITRK3 SMARCD2 SMARCE1 SMIM14 SMIM7 SMOX SMPD4 SMS SNAP23 SNAP29 SNAP47 SNAPC3 SNF8 SNU13 SNX10 SNX3 SNX6 SORD SP140L SP3 SPATA2L SPCS1 SPCS2 SPCS3 SPECC1 SPINT2 SPPL3 SPRTN SPRYD7 SPTAN1 SPTLC1 SQSTM1 SREBF2 SRP19 SRP54 SRP72 SRSF5 SSBP1 SSBP3 SSR3 SSR4 ST14 STAM STAM2 STAT1 STAT2 STC2 STEAP1 STEAP3 STIL STIP1 STT3A STT3B STX12 STX8 STXBP2 STXBP3 STYXL1 SUCLG1 SUMO2 SUN1 SUPT16H SURF4 SUV39H1 SYNCRIP TAF1C TAF5L TALDO1 TANK TAP2 TAPBP TARDBP TARS1 TATDN1 TBC1D10A TBC1D19 TBC1D8 TBCD TBL2 TBL3 TCF25 TCIRG1 TDG TDP2 TECR TEDC1 TELO2 TENT5A TENT5C TES TGFBR1 TGFBRAP1 THADA THOC3 THOP1 TIFA TIGD7 TIMCC TIMM8B TIMP1 TKFC TKT TLE5 TM7SF2 TMBIM6 TMC6 TMCO1 TMED10 TMED4 TMED9 TMEM106B TMEM109 TMEM11 TMEM131 TMEM147 TMEM165 TMEM167A TMEM170A TMEM184B TMEM205 TMEM209 TMEM222 TMEM230 TMEM248 TMEM259 TMEM39A TMEM41B TMEM50A TMEM51 TMEM53 TMEM59 TMEM63A TMEM63B TMEM64 TMEM67 TMEM9 TMPO TNFAIP1 TNFRSF10A TNFRSF10D TNFRSF1A TNFRSF8 TNS4 TOB2 TOLLIP TOM1 TOM1L2 TOMM40 TONSL TOPORS TOR1AIP1 TOR4A TP53I11 TPD52L2 TPR TPT1 TRAF2 TRAF3 TRAF4 TRAF7 TRAFD1 TRAPPC4 TRIM28 TRIM32 TRIM37 TRIM38 TRIM4 TRIM41 TRIM47 TRIM5 TRIM65 TRMT1 TRMT112 TRMT61A TRNAU1AP TSEN34 TSEN54 TSLIG3C TSNAX TSPAN3 TSPAN5 TSPAN6 TTC27 TTC38 TTC8 TTF2 TTK TTN TTYH3 TUBA1C TUBB TUBB2A TUBB3 TUBB4B TUBB6 TUBD1 TWNK TWSG1 TXNDC17 TXNL1 TXNRD3 TYMS UAP1 UBA1 UBA3 UBA6 UBAC1 UBAP1 UBAP2 UBE2G2 UBE2L3 UBE2M UBE2N UBE2S UBE2T UBE3A UBE3C UBFD1 UBL7 UBLCP1 UBQLN1 UBQLN4 UBR1 UBR3 UBR5 UBXN1 UBXN7 UCHL5 UCK2 UCKL1 UFD1 UHMK1 UHRF1 UIMC1 UNC13B UNC13C UNC93B1 UQCRC2 URB1 URB2 UROD USP11 USP13 USP14 USP19 USP22 USP24 USP3 USP34 USP36 USP48 USP7 UTP18 UTP23 UTP4 UTP6 UXT VAMP8 VANGL1 VAPA VARS1 VAT1 VCP VCPIP1 VDAC1 VDAC3 VEGFD VPS13B VPS13D VPS16 VPS18 VPS26C VPS28 VPS35 VPS36 VPS37A VPS45 VSIR WASF3 WASHC4 WASHC5 WDR1 WDR18 WDR33 WDR43 WDR54 WDR6 WDR74 WDR75 WDR81 WDR82 WEE2 WFS1 WIZ WRAP53 WRAP73 WRNIP1 WWP1 XAB2 XDH XIAP XPR1 XRCC4 XYLB YARS1 YBX1 YIF1B YIPF3 YIPF4 ZBTB11 ZBTB35 ZC3H14 ZC3H18 ZDBF2 ZDHHC20 ZDHHC6 ZER1 ZFAND5 ZFTRAF1 ZFYVE28 ZMIZ1 ZMPSTE24 ZNF267 ZNF280C ZNF281 ZNF451 ZNF610 ZNF85 ZNG1A ZSWIM1 ZUP1
